Paper: PMC7560910
Gene lists read by software from the paper's tables and supplementary files (Rummagene). Names were converted to human gene symbols, whatever the organism studied; row order is not kept.

Column: 11154_2020_Article_9568.nxml--Gene
Caption: are diagnosed by analysis of plasma acylcarnitines or total and free carnitine levels (Table **1**)  Approximate prevalence and acylcarnitine elevations of FAOD subtypesCPT1ASLC25A20CPT2SLC22A5ACADVLHADHAHADHA, HADHBACADMACADSETFA, ETFB, ETFDH
Genes (8): SLC25A20, CPT1A, ACADVL, SLC22A5, ACADM, CPT2, HADHA, ACADS
